Source: Rummagene, which extracts columns of genes from supplementary tables. Genes are given as human symbols even where the study used another organism, and not in the table's order.

Genes (16): ADGRB3, BTG1, BTG2, CCNG1, CDKN1A, CTSD, DDB2, LIF, MDM2, PHLDA3, PLXNB2, PPM1D, ST14, TNFSF9, TRIM22, XPC
Column: 13014_2024_2480_MOESM1_ESM.xlsx-Gene_sets_of_GSEA-https_www_gsea-msigdb_org_gsea_msigdb_human_geneset

Genes (120): APEX1, APEX2, ATM, ATR, BRCA1, BRCA2, BRIP1, CCNH, CDK7, CENPS, CENPX, CETN2, CHEK1, CUL4A, CUL4B, DCLRE1C, DDB1, DDB2, ERCC1, ERCC2, ERCC3, ERCC4, ERCC5, ERCC6, ERCC8, EXO1, FAAP100, FAAP24, FAN1, FANCA, FANCB, FANCC, FANCD2, FANCE, FANCF, FANCG, FANCI, FANCL, FANCM, FEN1, GTF2H1, GTF2H2, GTF2H2C, GTF2H3, GTF2H4, GTF2H5, H2AX, HMGB1, LIG1, LIG3, LIG4, MBD4, MGMT, MLH1, MNAT1, MPG, MRE11, MSH2, MSH3, MSH6, MUTYH, NBN, NEIL2, NEIL3, NHEJ1, NTHL1, OGG1, PALB2, PARP1, PARP2, PCNA, PMS2, PNKP, POLB, POLD1, POLD2, POLD3, POLD4, POLE, POLE2, POLE3, POLE4, POLH, POLI, POLK, POLL, POLM, PRKDC, RAD23A, RAD23B, RAD50, RAD51, RAD51C, RAD52, RAD54B, RAP1A, RBX1, REV1, REV3L, RFC1, RFC2, RFC3, RFC4, RFC5, RPA1, RPA2, RPA3, SMUG1, TDG, TERF2, UNG, USP1, WDR48, WRN, XPA, XPC, XRCC1, XRCC4, XRCC5, XRCC6
Column: 13014_2024_2480_MOESM1_ESM.xlsx-Gene_sets_of_GSEA-Unnamed_1

Genes (64): ATF6B, ATM, CCNA1, CCNB1, CCND1, CCND2, CCND3, CCNE1, CCNE2, CCNG2, CCNH, CDC25A, CDC45, CDK1, CDK2, CDK4, CDK6, CDK7, CDKN1A, CDKN1B, CDKN1C, CDKN2A, CDKN2B, CDKN2C, CDKN2D, CREB1, CREB3, CREB3L1, CREB3L3, CREB3L4, E2F1, E2F2, E2F3, GADD45A, MCM2, MCM3, MCM4, MCM5, MCM6, MCM7, MDM2, MNAT1, MYC, MYT1, ORC1, ORC2, ORC3, ORC4, ORC5, ORC6, PCNA, POLA2, POLE, POLE2, PRIM1, PRIM2, RB1, RPA1, RPA2, RPA3, TFDP1, TFDP2, TP53, WEE1
Column: 13014_2024_2480_MOESM1_ESM.xlsx-Gene_sets_of_GSEA-Unnamed_2

Genes (101): ABCC4, ABHD2, ACSL3, ACTN1, ADAMTS1, ADRM1, AKAP12, AKT1, ALDH1A3, ANKH, APPBP2, ARID5B, AZGP1, B2M, B4GALT1, BMPR1B, CAMKK2, CCND1, CCND3, CDC14B, CDK6, CENPN, DBI, DHCR24, DNAJB9, ELK4, ELL2, ELOVL5, FADS1, FKBP5, GNAI3, GPD1L, GSR, GUCY1A1, H1-0, HERC3, HMGCR, HMGCS1, HOMER2, HPGD, HSD17B14, IDI1, INPP4B, INSIG1, IQGAP2, ITGAV, KLK2, KLK3, KRT19, KRT8, LIFR, LMAN1, MAF, MAK, MAP7, MERTK, MYL12A, NCOA4, NDRG1, NGLY1, NKX3-1, PA2G4, PDLIM5, PGM3, PIAS1, PLPP1, PMEPA1, PTK2B, PTPN21, RAB4A, RPS6KA3, RRP12, SAT1, SCD, SEC24D, SELENOP, SGK1, SLC26A2, SLC38A2, SMS, SORD, SPCS3, SPDEF, SRF, SRP19, STEAP4, STK39, TARP, TMEM50A, TMPRSS2, TNFAIP8, TPD52, TSC22D1, UAP1, UBE2I, UBE2J1, VAPA, XRCC5, XRCC6, ZBTB10, ZMIZ1
Column: 13014_2024_2480_MOESM1_ESM.xlsx-Gene_sets_of_GSEA-Unnamed_3

Genes (23): EXO1, LIG1, MLH1, MLH3, MSH2, MSH3, MSH6, PCNA, PMS2, POLD1, POLD2, POLD3, POLD4, RFC1, RFC2, RFC3, RFC4, RFC5, RPA1, RPA2, RPA3, RPA4, SSBP1
Column: 13014_2024_2480_MOESM1_ESM.xlsx-Gene_sets_of_GSEA-Unnamed_4

Genes (28): BLM, BRCA2, EME1, MRE11, MUS81, NBN, POLD1, POLD2, POLD3, POLD4, RAD50, RAD51, RAD51B, RAD51C, RAD51D, RAD52, RAD54B, RAD54L, RPA1, RPA2, RPA3, RPA4, SEM1, SSBP1, TOP3A, TOP3B, XRCC2, XRCC3
Column: 13014_2024_2480_MOESM1_ESM.xlsx-Gene_sets_of_GSEA-Unnamed_5

Genes (13): DCLRE1C, DNTT, FEN1, LIG4, MRE11, NHEJ1, POLL, POLM, PRKDC, RAD50, XRCC4, XRCC5, XRCC6
Column: 13014_2024_2480_MOESM1_ESM.xlsx-Gene_sets_of_GSEA-Unnamed_6

Genes (73): ALKBH1, ALKBH2, APTX, ATP23, ATR, BRCC3, CCNH, CEBPG, CETN3, CHEK1, EEF1E1, FANCC, FANCI, FANCM, GTF2H1, GTF2H3, HMGB2, HUS1, LIG3, MAD2L1, MBD4, MCM7, MLH1, MRE11, MSH2, MSH5, MSH6, NAE1, NBN, PALB2, PARP1, PCNA, POLA1, POLA2, POLD2, POLD3, POLE, POLE2, POLR2D, POLR2F, POLR2H, POLR2I, POLR2K, RAD18, RAD21, RAD51AP1, RAD51B, RAD51C, RAD54B, RECQL, RFC1, RFC3, RFC4, RFC5, RIF1, RPA1, RPA2, RRM1, RUVBL2, SMC1A, SSBP1, TDG, TDP1, TOPBP1, UNG, UPF1, USP1, WDR33, WRN, XAB2, XRCC4, XRCC5, XRCC6
Column: 13014_2024_2480_MOESM1_ESM.xlsx-Gene_sets_of_GSEA-Reference_13

Genes (790): ABCA1, ABCB11, ABTB1, ACBD7, ACOX2, ACP3, ACTA2, ACYP1, ADA2, ADAM12, ADAMTS7, ADRA2A, AIFM2, AK5, AKAP5, ANG, ANGPTL4, ANK1, ANKRD6, ANLN, ANP32E, ANXA2, ANXA8, APLN, APOBEC3A, APOBEC3B, APOBEC3C, APOBEC3H, APOD, AREG, ARG2, ARHGAP11A, ARHGAP11B, ARHGAP19, ARHGAP4, ARHGDIB, ARHGEF39, ARL4A, ARL6IP1, ARL6IP6, ASF1B, ASNS, ASPM, ASRGL1, ATAD2, ATAD5, AUNIP, AURKA, AURKB, AXL, B3GLCT, BAX, BBC3, BCL2, BCL2L12, BEST4, BIRC5, BLM, BLNK, BMAL2, BMP6, BORA, BRCA1, BRCA2, BRIP1, BRME1, BTG2, BUB1, BUB1B, BUB1B-PAK6, C10orf95, C17orf67, C18orf54, C1QTNF2, C21orf58, C3orf80, C4orf46, C5orf34, C9orf40, CALCRL, CAMK2N2, CARD10, CARHSP1, CARMIL2, CARNS1, CATSPERQ, CAV1, CAV2, CBR3, CCDC15, CCDC150, CCDC163, CCDC18, CCDC60, CCNA2, CCNB1, CCNB2, CCNE2, CCNF, CCNG1, CCNO, CCSAP, CDC14A, CDC20, CDC25A, CDC25B, CDC25C, CDC45, CDC6, CDC7, CDCA2, CDCA3, CDCA4, CDCA5, CDCA7, CDCA7L, CDCA8, CDK1, CDK2, CDKN1A, CDKN2B, CDKN2C, CDKN2D, CDKN3, CDR2, CDT1, CEACAM1, CEL, CENPA, CENPE, CENPF, CENPH, CENPI, CENPK, CENPL, CENPM, CENPO, CENPP, CENPQ, CENPU, CENPW, CEP112, CEP128, CEP135, CEP152, CEP55, CEP57L1, CEP78, CES3, CFAP119, CFAP144, CFAP157, CHAC1, CHAC2, CHAF1A, CHAF1B, CHEK1, CHEK2, CHRNA5, CIMAP3, CIP2A, CIT, CKAP2, CKAP2L, CKLF, CKLF-CMTM1, CKS1B, CKS2, CLMB, CLSPN, CMPK2, CNGA1, CNGB3, CNTNAP2, CNTRL, COL17A1, COL4A6, COQ2, CORO1A, CPAP, CRYBG1, CTSV, CUZD1, CYSRT1, DAPK1, DBF4, DCK, DCLRE1B, DCST2, DDB2, DDIAS, DEK, DEPDC1, DEPDC1B, DHFR, DHRS2, DIAPH3, DIO3, DIPK2A, DLGAP5, DMBX1, DMPK, DNA2, DNAH14, DNAH7, DNAJC9, DNM3, DNMT1, DONSON, DPY19L1, DPYSL3, DQX1, DSCC1, DSN1, DTL, DTYMK, DUSP19, DUT, DYNC2I2, E2F1, E2F2, E2F7, E2F8, EBP, ECT2, EDARADD, EDIL3, EDN2, EFCAB10, EGLN3, EME1, EMP2, ENPP3, EPB41L2, EPS8, ERCC6L, EREG, ERI1, ESCO2, ESPL1, ETS1, EVA1B, EXO1, EXOSC8, EZH2, FA2H, FAAP24, FABP6, FADS1, FAM110B, FAM111B, FAM209B, FAM222A, FANCA, FANCB, FANCC, FANCD2, FANCD2OS, FANCG, FANCI, FANCM, FAS, FAXDC2, FBXO5, FCGBP, FCHSD1, FDXR, FEN1, FFAR2, FGF12, FIGNL1, FIRRM, FLT4, FMNL3, FMO4, FOXD4L5, FOXM1, FRMD5, FRMPD2, FUT3, FZD1, FZD4, G2E3, GADD45A, GALC, GALM, GARNL3, GAS2L3, GCNT1, GDF15, GEN1, GGH, GINS1, GINS2, GINS3, GINS4, GIPR, GJC1, GK, GLIPR1L2, GMNN, GNB4, GPR137C, GPR19, GPR37, GPRC5A, GPRIN1, GPSM2, GPX8, GRAMD2A, GREP1, GSN, GSTCD, GTSE1, GUCY1B1, H2AC18, H2AC19, H2AX, H2AZ1, H2BC11, H2BC18, H2BC21, H3C14, H3C15, H4C3, H4C5, HASPIN, HAUS1, HAUS8, HELLS, HES2, HHAT, HIRIP3, HJURP, HMGB2, HMGB3, HMMR, HOXB9, HPCAL4, HROB, HSD17B14, HSD17B6, HSPA1A, HTR5A, IDUA, IER3, IFITM10, IGFLR1, IKBIP, IL17RB, INCENP, INSIG1, IQCN, IQGAP3, ITGA11, ITPKA, ITPR3, ITPRIP, JAG1, KANK2, KANK3, KBTBD2, KCNK5, KCNS3, KCNU1, KIAA0040, KIF11, KIF14, KIF15, KIF18A, KIF18B, KIF20A, KIF20B, KIF23, KIF24, KIF2C, KIF4A, KIF4B, KIFC1, KNL1, KNSTRN, KNTC1, KPNA2, KRT7, LAMA1, LAT, LBR, LGI2, LGI3, LHX2, LHX6, LIF, LIMK2, LIN54, LIN9, LMNB1, LMO3, LNP1, LOC102724197, LOX, LRR1, LRRC8C, LRRCC1, LTF, LYPD6, MAB21L4, MAD2L1, MAF, MAJIN, MALL, MAML2, MAP2K6, MAP3K12, MAP3K20, MAP6D1, MASTL, MATN3, MBOAT1, MCM10, MCM2, MCM3, MCM4, MCM5, MCM6, MCM7, MCM8, MCUB, MDC1, MDFIC, MDM2, MED30, MELK, MIS18A, MIS18BP1, MKI67, MMS22L, MND1, MNS1, MSH2, MSH6, MST1, MT1E, MTBP, MTFP1, MTFR2, MTHFD2, MVP, MXD3, MYB, MYBL1, MYBL2, MYO15B, MYOD1, NAV2, NCAPD2, NCAPD3, NCAPG, NCAPG2, NCAPH, NDC1, NDC80, NDE1, NEIL3, NEK2, NEMP1, NEMP2, NEURL1B, NIBAN1, NMU, NOD1, NPTX2, NRGN, NRM, NSD2, NSG1, NT5C1B-RDH14, NUF2, NUP155, NUP62CL, NUSAP1, NWD1, OAS3, OIP5, OR2B6, ORC1, ORC6, OSBPL10, OSGIN1, P2RY2, PADI1, PAG1, PAQR4, PAQR8, PARP2, PARPBP, PBK, PBX3, PCDH11X, PCLAF, PCNA, PCOLCE2, PDE3B, PDIA2, PDZK1IP1, PEG10, PGCKA1, PHF19, PHGDH, PHLDA3, PHTF2, PI4K2B, PIDD1, PIF1, PIK3IP1, PIM1, PIMREG, PITPNM1, PIWIL2, PKMYT1, PLA2G5, PLA2G7, PLAU, PLCL2, PLD1, PLK1, PLK3, PLK4, PLOD2, PNLIPRP3, PNMA2, POC1A, POLA1, POLA2, POLD1, POLD3, POLE2, POLQ, POTEE, POTEF, POTEI, PRC1, PRDM1, PRIM1, PRIM2, PRIMA1, PROCR, PRODH, PRR11, PRRG4, PRSS1, PSAT1, PSIP1, PSMC3IP, PSRC1, PSTPIP2, PTN, PTTG1, QRFP, RACGAP1, RAD18, RAD21, RAD51, RAD51AP1, RAD54B, RAD54L, RAD9B, RADIL, RALYL, RASL10B, RBBP8, RBL1, RCAN2, RDH12, RDM1, RECQL4, REEP4, RELL1, RELT, REXO5, RFC2, RFC3, RFC4, RFC5, RFWD3, RHEBL1, RIBC1, RINL, RMI2, RNASE4, RNASEH2A, RPP25, RPRML, RPS27L, RRM1, RRM2, RRM2B, RTKN2, RTTN, RUMY1, RUMY2, RUMY3, RUMY4, S100A6, SACK1D, SAP25, SAP30, SAPCD2, SASS6, SCARA3, SCART1, SCLT1, SCNN1G, SEC31B, SERPINB5, SERTAD4, SESN1, SESN2, SFR1, SGO1, SGO2, SHC2, SHCBP1, SIRPA, SKA1, SKA2, SKA3, SKP2, SLBP, SLC12A4, SLC16A10, SLC16A3, SLC1A3, SLC1A4, SLC1A5, SLC25A19, SLC25A48, SLC29A1, SLC30A3, SLC35G1, SLC4A8, SLC7A11, SLC7A5, SLF1, SMC2, SMC4, SMIM10L2A, SOWAHA, SP5, SPAG5, SPATA18, SPC24, SPC25, SPDL1, SPIN4, SPTBN1, SRGAP2, SRGAP2B, SRGAP3, SRRM3, SSX4, SSX4B, ST6GAL1, STAG1, STARD13, STAT6, STC1, STIL, STK17B, STMN1, STOX1, STRIP2, SULF2, SUV39H1, SUV39H2, SYCE2, SYDE1, SYN2, SYT13, TACC3, TAGLN, TCAF2, TCF19, TCF4, TCOF1, TEC, TEDC2, TERT, TEX30, TEX48, TGM2, THAP10, THSD4, TICRR, TIFA, TIGAR, TIMELESS, TIPE1, TK1, TLL2, TLNRD1, TM4SF1, TMC7, TMEM106C, TMEM107, TMEM145, TMEM179, TMEM253, TMEM45A, TMEM61, TMEM88, TMPO, TMSB15A, TNFRSF10D, TNFSF15, TNS3, TONSL, TOP2A, TOPBP1, TP53I3, TP53INP1, TPRG1, TPX2, TRAF5, TRAIP, TRIM22, TRIM49, TRIM49B, TRIM49C, TRIM49D1, TRIM49D2, TRIP10, TRIP13, TROAP, TSPAN8, TTC21A, TTK, TUBA1A, TUBA1B, TUBA1C, TUBA4A, TUBB, TUBB4B, TUBG1, TYMS, UACA, UBASH3B, UBE2C, UBE2S, UBE2T, UGT2B11, UGT2B28, UGT8, UHRF1, USP1, VRK1, VWA2, WDHD1, WDR62, WDR76, WEE1, WNT5A, XG, XRCC2, XRCC3, YPEL3, YWHAH, ZFP2, ZGRF1, ZMAT3, ZMYND10, ZNF100, ZNF219, ZNF257, ZNF337, ZNF367, ZNF492, ZNF519, ZNF530, ZNF695, ZNF713, ZNF718, ZNF724, ZNF726, ZNF730, ZNF85, ZNF860, ZNF93, ZPLD1, ZWILCH, ZWINT
Column: 13014_2024_2480_MOESM1_ESM.xlsx-DEG-Figure_5_A

Genes (779): ABCB11, ABTB2, ACER2, ACTA2, ACTL8, ADA2, ADAM18, ADAMTS7, ADORA1, AIFM2, AJUBA, AKAP5, AKAP7, AKR1C2, ALDH1L2, ALOXE3, AMT, ANG, ANK1, ANKS1B, ANLN, ANP32E, ANXA1, APLN, APOBEC3A, APOBEC3B, APOBEC3C, APOBEC3H, APOD, ARAP2, ARHGAP11A, ARHGAP11B, ARHGAP19, ARHGAP33, ARHGAP4, ARHGEF3, ARHGEF39, ARL4A, ARL6IP6, ARMC2, ARMCX4, ASF1B, ASNS, ASPM, ASRGL1, ASTN2, ATAD2, ATAD5, AUNIP, AURKA, AURKB, B3GLCT, BBC3, BCAM, BCL2, BCL2L12, BEST1, BEST4, BIRC5, BLM, BLNK, BMP6, BMX, BORA, BRCA1, BRCA2, BRIP1, BRME1, BTG2, BUB1, BUB1B, BUB1B-PAK6, C18orf54, C1QTNF2, C21orf58, C2CD4C, C4orf46, C5orf34, C9orf40, CACNG8, CAMK2N2, CAPG, CARHSP1, CARNS1, CBR3, CBX2, CCDC15, CCDC150, CCDC163, CCDC18, CCDC183, CCDC60, CCDC7, CCL28, CCN3, CCNA2, CCNB1, CCNB2, CCND3, CCNE2, CCNF, CCNG1, CCNO, CDC20, CDC25A, CDC25B, CDC25C, CDC45, CDC6, CDC7, CDCA2, CDCA3, CDCA4, CDCA5, CDCA7, CDCA7L, CDCA8, CDK1, CDK2, CDKN1A, CDKN2C, CDKN2D, CDKN3, CDR2, CDT1, CEACAM1, CEL, CELF6, CENPA, CENPE, CENPF, CENPH, CENPI, CENPK, CENPL, CENPM, CENPO, CENPQ, CENPU, CENPW, CEP128, CEP135, CEP152, CEP55, CEP78, CFAP119, CFAP144, CHAC1, CHAC2, CHAF1A, CHAF1B, CHEK1, CHEK2, CHRM3, CHRNA5, CIMAP1B, CIP2A, CIT, CKAP2L, CKLF, CKLF-CMTM1, CKS1B, CKS2, CLSPN, CMPK2, CNTNAP2, COCH, COL16A1, COL17A1, COL4A5, COXFA4L3, CPAP, CRACDL, CRYBG1, CSTA, CYP26B1, CYP46A1, CYSRT1, DBF4, DBF4B, DCK, DCLRE1B, DDB2, DDIAS, DDX39A, DEK, DEPDC1, DEPDC1B, DERL3, DHFR, DHRS2, DIAPH3, DIO3, DIPK2A, DLGAP5, DMBX1, DNA2, DNAH1, DNAH6, DNAJC9, DNM3, DNMT1, DNMT3B, DONSON, DPF1, DPYSL3, DRAM1, DSCC1, DSN1, DTL, DTYMK, DUT, DYNC2I2, DYRK1B, E2F1, E2F2, E2F7, E2F8, EBP, ECT2, EDN2, EFNB3, EGLN3, ELAPOR1, ELOVL4, EME1, EMP2, EPS8, ERCC6L, ERI1, ESCO2, ESPL1, ESPN, EVA1B, EXO1, EXOSC8, EZH2, FAAP24, FADS1, FAM111B, FAM222A, FAM229A, FANCA, FANCB, FANCC, FANCD2, FANCG, FANCI, FANCM, FAS, FAXDC2, FBXO5, FCMR, FDXR, FEN1, FFAR2, FGF12, FIGNL1, FIRRM, FMNL3, FOXD1, FOXJ1, FOXM1, FRMPD2, FSIP1, FUT3, FUT4, FXYD5, FYB2, FZD4, G2E3, GADD45A, GARS1, GAS2, GAS2L3, GCNT1, GDF15, GDPD5, GEN1, GGH, GINS1, GINS2, GINS3, GINS4, GJC1, GMNN, GNB4, GPR137C, GPR19, GPR87, GPRIN1, GPSM2, GPX8, GTSE1, H2AC11, H2AX, H2AZ1, H2BC11, H3C14, H3C15, H4C3, H4C5, HASPIN, HAT1, HAUS1, HAUS5, HAUS7, HAUS8, HELLS, HES2, HHAT, HIRIP3, HJURP, HMGB2, HMMR, HPSE, HROB, HSPA2, IGFLR1, IL17RB, IMPA2, INCENP, INSIG1, IQCN, IQGAP3, ITPR3, JDP2, KANK2, KANK3, KATNAL2, KAZALD1, KCNH2, KCNH8, KCNK5, KCNS3, KCNU1, KHK, KIF11, KIF14, KIF15, KIF18A, KIF18B, KIF20A, KIF20B, KIF23, KIF24, KIF26A, KIF2C, KIF4A, KIF4B, KIFC1, KIFC3, KLHL24, KNL1, KNSTRN, KNTC1, KPNA2, LAT2, LBR, LDLR, LDLRAD1, LEF1, LGI2, LIG1, LIN54, LIN9, LMNB1, LMNB2, LOC102724197, LRR1, LRRC8C, LRRCC1, LSMEM1, LTBP2, LTF, LUM, LYPD6, MAD2L1, MALL, MAP1A, MAP3K20, MAP6D1, MARCHF1, MASTL, MBOAT1, MCM10, MCM2, MCM3, MCM4, MCM5, MCM6, MCM7, MCM8, MCMBP, MDC1, MDM2, MELK, MESP2, MET, METTL21A, MGME1, MID1, MIS18A, MIS18BP1, MKI67, MMS22L, MND1, MNS1, MSH2, MSH6, MST1, MT1F, MT2A, MTFR2, MTHFD1L, MTHFD2, MXD3, MYB, MYBL1, MYBL2, MYO19, NASP, NAV2, NCAPD2, NCAPD3, NCAPG, NCAPG2, NCAPH, NCAPH2, NDC1, NDC80, NDE1, NEIL3, NEK2, NEMP1, NEMP2, NEURL1B, NIBAN1, NIPSNAP3B, NMU, NOXRED1, NPTX2, NR3C1, NRGN, NRM, NSD2, NSG1, NUF2, NUP155, NUP35, NUP62CL, NUP85, NUSAP1, NWD1, OAS3, OIP5, OR2B6, ORAI3, ORC1, ORC6, OSBPL10, OSBPL6, OXTR, PAG1, PAK6, PAQR4, PAQR6, PARP2, PARPBP, PBK, PBX3, PBX4, PBXIP1, PCDH11X, PCDH11Y, PCDH9, PCDHB15, PCK2, PCLAF, PCNA, PEAK1, PGM5, PHGDH, PHLDA3, PIF1, PIK3IP1, PIM1, PIMREG, PIWIL2, PKMYT1, PLA2G4D, PLA2G5, PLAUR, PLCH1, PLEKHG1, PLK1, PLK3, PLK4, PLOD2, PLSCR1, PMAIP1, POC1A, POLA1, POLA2, POLD1, POLD3, POLE2, POLQ, PPAN-P2RY11, PPP4R4, PRADC1, PRC1, PRDM1, PRIM1, PRIM2, PRIMA1, PROCR, PRR11, PSAT1, PSIP1, PSMC3IP, PSRC1, PSTPIP2, PTTG1, RAB34, RACGAP1, RAD18, RAD51, RAD51AP1, RAD51B, RAD54B, RAD54L, RAD9B, RADIL, RASL11B, RBBP8, RBL1, RCAN2, RCC1, RDM1, RECQL4, REEP1, REEP4, RELL1, RELT, REXO5, RFC2, RFC3, RFC4, RFC5, RFPL2, RFWD3, RGS3, RHEBL1, RHNO1, RINL, RMI2, RNASE4, RNASEH2A, RNF182, RNF26, RPA2, RPP25, RPRML, RPS27L, RRM1, RRM2, RRM2B, RTKN2, RTL5, RUMY1, RUMY2, RUMY3, RUMY4, RUNDC3B, SACK1D, SAMD5, SAP25, SAP30, SAPCD2, SASS6, SCAND3, SCARA3, SCLT1, SEC31B, SEMA6D, SERPINB5, SERTAD4, SESN1, SESN2, SFN, SFR1, SGO1, SGO2, SHC2, SHCBP1, SIVA1, SKA1, SKA2, SKA3, SKP2, SLBP, SLC16A10, SLC16A6, SLC1A4, SLC1A5, SLC25A19, SLC25A34, SLC29A1, SLC2A13, SLC6A9, SLC7A11, SLC7A5, SLF1, SLFN13, SMARCA1, SMC2, SMC4, SMIM10L2A, SPAG5, SPATA18, SPATA33, SPC24, SPC25, SPDL1, SPHK1, SPIN4, SPINK8, SPMIP1, SPRED3, SRGAP3, SSX4, SSX4B, STAG1, STAT6, STC1, STC2, STIL, STMN1, STOX1, STRC, STRIP2, SULF2, SUV39H1, SUV39H2, SYCE2, TACC3, TAF5, TAGLN, TAS2R14, TBC1D3C, TCF19, TCF4, TCHH, TCOF1, TEDC2, TELO2, TERT, TEX19, TEX30, TGFB2, TICRR, TIFA, TIGAR, TIGD3, TIMELESS, TIPE1, TK1, TLCD3B, TLNRD1, TM4SF1, TMEM106C, TMEM107, TMEM116, TMEM154, TMEM179, TMEM253, TMEM40, TMEM88, TMEM97, TMOD1, TMPO, TNFRSF10D, TNFRSF11A, TNFRSF13C, TNFRSF1B, TOE1, TONSL, TOP2A, TOPBP1, TP53I3, TP53INP1, TPX2, TRAF5, TRAIP, TRIM22, TRIM49, TRIM49B, TRIM49C, TRIP10, TRIP13, TROAP, TSPAN8, TSPYL2, TTF2, TTK, TUBA1A, TUBA1B, TUBA1C, TUBA4A, TUBB, TUBB2B, TUBB4B, TUBG1, TYMS, UBASH3B, UBE2C, UBE2S, UBE2T, UBR7, UCP2, UGT1A1, UGT1A10, UGT1A3, UGT1A4, UGT1A5, UGT1A6, UGT1A7, UGT1A8, UGT1A9, UGT2B11, UGT2B28, UGT8, UHRF1, UNC13A, UNG, USP1, VGF, VRK1, VWA2, WDHD1, WDR62, WDR76, WEE1, WRAP53, XG, XRCC1, XRCC2, XRCC3, XRCC4, YJEFN3, YPEL2, YWHAH, ZBTB8B, ZFP2, ZGRF1, ZMAT3, ZMYND10, ZNF257, ZNF296, ZNF367, ZNF385B, ZNF488, ZNF492, ZNF519, ZNF530, ZNF556, ZNF620, ZNF626, ZNF66, ZNF681, ZNF695, ZNF718, ZNF724, ZNF726, ZNF85, ZNF93, ZWILCH, ZWINT
Column: 13014_2024_2480_MOESM1_ESM.xlsx-DEG-Figure_5_B

Genes (1273): ABCA1, ABCA12, ABCB11, ABCC1, ABCC4, ABHD2, ABTB1, ACACB, ACAD8, ACKR3, ACP3, ACSF2, ACSL3, ACSM1, ACSS1, ADA2, ADAM22, ADAM7, ADAMTS1, ADARB2, ADCY1, ADCY3, ADCY7, ADGRB2, ADM, ADM5, ADORA1, ADORA2B, ADPRM, ADRA2C, AFF3, AGR2, AGT, AHNAK, AIDA, AJUBA, AK5, AKAP12, AKR1D1, ALDH1A3, ALDH3B1, ALDH4A1, ALOXE3, ALPK3, AMACR, AMDHD1, AMIGO2, ANGPT2, ANK1, ANKAR, ANKH, ANKRD36, ANKRD36B, ANKRD36C, ANKRD37, ANKRD62, ANLN, ANO7, ANO9, ANTXR1, ANXA1, ANXA9, AP2S1, APCDD1, APOBEC3A, APOBEC3B, APOL3, APOL6, APP, APPBP2, ARHGAP11A, ARHGAP11B, ARHGAP20, ARHGAP29, ARHGEF39, ARID5B, ARMC12, ARSJ, ASAP2, ASF1B, ASPM, ASRGL1, ASZ1, ATAD5, ATG16L2, ATL1, ATOSB, ATP10D, ATP11A, ATP1B1, ATP2C2, ATP8B3, ATRNL1, AUNIP, AURKB, AZGP1, B2M, B3GALT4, BAIAP2, BAMBI, BARD1, BARX2, BCAP29, BCAT1, BCHE, BCL11B, BCL2, BCL2L1, BEND4, BEND6, BEST1, BEST3, BEST4, BFSP1, BIRC5, BLM, BLNK, BMP1, BMPR1A, BMPR1B, BMX, BORA, BRCA1, BRCA2, BRDT, BRIP1, BRME1, BTG2, BUB1, BUB1B, C14orf132, C18orf54, C1QTNF2, C1QTNF6, C1R, C1orf116, C1orf21, C21orf58, C2orf72, C2orf76, C4orf46, C5, C5orf34, C5orf46, C6orf52, C9orf152, CA12, CA13, CA2, CACHD1, CACNA2D2, CACNB2, CADM1, CADM2, CADPS2, CALCRL, CALD1, CAMK1D, CAMK2B, CAMK2D, CAMK2N1, CAMKK2, CAP2, CAPZB, CARMIL1, CARNS1, CBLL1, CBLN2, CBR3, CBX2, CCDC141, CCDC148, CCDC150, CCDC160, CCDC18, CCDC74A, CCDC80, CCN3, CCNA2, CCNB1, CCNB2, CCNE2, CCNF, CCNO, CD68, CDC20, CDC25B, CDC25C, CDC42EP3, CDC45, CDCA2, CDCA3, CDCA4, CDCA5, CDCA7, CDCA7L, CDCA8, CDH15, CDH26, CDH3, CDHR1, CDK1, CDK6, CDKN1C, CDKN2B, CDKN2C, CDON, CDT1, CDYL2, CEL, CENPA, CENPE, CENPF, CENPK, CENPL, CENPN, CENPO, CENPP, CENPU, CEP128, CEP135, CEP152, CEP78, CERK, CERS1, CFAP144, CHAF1A, CHEK2, CHN1, CHN2, CHRFAM7A, CHRNA2, CHRNA7, CHST2, CIMAP3, CIP2A, CIT, CITED1, CKAP2L, CKS2, CLMB, CLMP, CLSPN, CLYBL, CMPK2, CNTLN, CNTNAP3, CNTNAP3B, COL13A1, COL16A1, COL27A1, COL5A2, COL9A2, COLEC12, COPG1, CORO1B, COXFA4L2, CPEB3, CRACR2A, CREB3L4, CRIP2, CRISP3, CRISPLD2, CRYBG2, CSF1, CSGALNACT1, CSPG5, CSRP2, CTNNA2, CTTNBP2, CUZD1, CWH43, CXCL12, CXCR4, CYB5R2, CYP26A1, CYP2U1, CYP39A1, CYRIA, DAPK1, DAPK2, DAW1, DBI, DDB2, DDC, DDX11, DEPDC1B, DEPTOR, DEUP1, DGKA, DGKH, DHCR24, DIAPH3, DIO1, DIO3, DIPK2A, DLGAP5, DLX2, DMBX1, DMXL2, DNA2, DNAH8, DNAJB9, DNAJC6, DNM1L, DNM3, DNMT3B, DOCK10, DOK1, DPYSL2, DPYSL3, DPYSL5, DSC1, DSCC1, DSN1, DTL, DUS4L-BCAP29, DUSP10, DZIP1L, E2F2, E2F7, E2F8, EAF2, EDEM3, EDN2, EEIG2, EFCAB11, EFCAB12, EFCC1, EFHC2, EFNB3, EFR3B, EIF4E3, ELAPOR1, ELK4, ELL2, ELOVL2, ELOVL5, ELOVL7, EMCN, EME1, EML2, EML5, EMP1, ENC1, ENDOD1, ENKUR, ENO2, ENPP3, ENTREP1, ENTREP2, EPHA3, EPHB2, EPHX4, EPS8, EPS8L1, EPSTI1, ERAP2, ERBIN, ERFE, ERICH5, ERLEC1, ERN1, ERRFI1, ESCO2, ESPL1, ETS1, EVA1C, EXO1, EXPH5, F13A1, F2RL1, F3, F5, FAM107A, FAM110B, FAM131B, FAM131C, FAM149A, FAM167A, FAM184A, FAM81A, FANCA, FANCB, FANCD2, FANCD2OS, FANCG, FANCI, FAS, FASN, FBLN1, FBXL8, FBXO38, FBXO5, FCMR, FDFT1, FEN1, FEV, FFAR2, FGD4, FGL1, FHL2, FHOD3, FIGNL1, FIRRM, FKBP1B, FKBP5, FLT4, FMNL3, FN1, FOSL2, FOXD2, FOXD4, FOXD4L1, FOXD4L3, FOXD4L5, FOXD4L6, FOXG1, FOXJ1, FOXL2NB, FOXM1, FRAS1, FRMD3, FRMD4A, FRMD5, FRMPD2, FUS, FXYD3, FYN, FYRD1, FZD5, GAD1, GADD45G, GALNT6, GAS2, GAS2L3, GAS6, GASK1A, GASK1B, GATM, GCNA, GCNT2, GEN1, GFM1, GFPT2, GINS1, GINS4, GJC1, GLCE, GLDC, GLUD1, GLUD2, GLYATL1, GNAL, GNAQ, GNB1L, GNE, GNMT, GOLGA2, GOLGA6L10, GOLGA6L4, GOLGA6L9, GPR143, GPR19, GPSM2, GRAMD2A, GRB10, GREB1, GREP1, GRIK1, GSTA1, GSTA2, GTF2E2, GTSE1, H1-0, H2AX, H2BC21, H2BC5, H3C4, H4C3, HAL, HAP1, HAS3, HAUS8, HBP1, HEBP2, HEG1, HELLS, HERC3, HERC5, HES2, HES7, HGD, HHIPL2, HID1, HIGD2B, HIPK2, HIVEP3, HJURP, HLA-DMA, HLA-DRA, HLX, HMGB2, HMGCS1, HMGXB3, HMMR, HOXA1, HOXB7, HOXC4, HOXC5, HOXC8, HOXD8, HPGD, HPSE, HRCT1, HRK, HROB, HS6ST2, HSD17B11, HSD17B14, HSD17B6, HSPA2, HSPA4L, HSPG2, ID1, ID3, IER5, IFIT1, IGF1R, IGF2BP2, IGFBP3, IGFBPL1, IGIP, IGSF3, IKZF2, IL12A, IL15, IL17RB, IL17RD, IL1RN, IL27RA, IL4R, INHBB, INKA2, INPP4B, INPP5J, IQGAP2, IQUB, IRF1, IRS2, IRX3, IRX5, ISG20, ISM2, ITGA1, ITGA2, ITGA2B, ITGB2, ITIH4, ITPRIPL2, IZUMO4, JAG1, JAKMIP1, JAM3, JDP2, KANK1, KANK2, KATNAL2, KCND2, KCNG1, KCNG3, KCNMA1, KCNN2, KCNQ1, KCNS3, KCNU1, KDM7A, KHDRBS3, KIAA0319, KIAA0513, KIF11, KIF14, KIF15, KIF18B, KIF20A, KIF20B, KIF23, KIF24, KIF2C, KIF4B, KIFC1, KIRREL1, KITLG, KLB, KLF12, KLF15, KLF4, KLF5, KLHL1, KLHL29, KLHL3, KLRG1, KLRG2, KNL1, KNTC1, KRT18, KRT8, KRT80, LAMA1, LAMB1, LAT, LAT2, LBR, LCN2, LCP1, LDHD, LDLRAD1, LDLRAD3, LEF1, LENG9, LGALS8, LGI2, LIF, LIFR, LIN7B, LIN9, LMO3, LONRF1, LOX, LOXL2, LOXL3, LPAR3, LRATD1, LRCH1, LRIG1, LRIG3, LRP1, LRP4, LRRC31, LRRC4C, LRRC8C, LRRCC1, LRRFIP2, LRRN1, LRRTM3, LSM11, LTBP1, LTF, LUM, LY75-CD302, MAB21L3, MAD2L1, MAF, MAFF, MAK, MALL, MAN1C1, MANEA, MAOA, MAP1A, MAP3K20, MAP3K8, MAP4K1, MAP7D1, MAPK11, MARCHF1, MARCHF5, MATN2, MBOAT1, MBOAT2, MCAM, MCC, MCF2L2, MCM10, MCM2, MCM3, MCM4, MCM6, MCM7, MCTP1, MCUB, MDGA1, MECOM, MEIS1, MELK, MELTF, MERTK, MET, MICAL1, MID1, MINDY4, MKI67, MKLN1, MKRN2OS, MLPH, MLXIPL, MMAA, MMEL1, MMP14, MMP16, MMP24, MMP7, MND1, MNMIP1, MNS1, MOGAT2, MPC2, MRPS18A, MSANTD3-TMEFF1, MSMO1, MT3, MTBP, MTMR9, MTOR, MUC1, MUSTN1, MXD3, MYB, MYBL2, MYBPC1, MYCL, MYLK, MYOD1, MYT1, MYZAP, NAALAD2, NAMPT, NANOS1, NAP1L5, NAT1, NAT2, NAV2, NAV3, NCAPD3, NCAPG, NCAPG2, NCAPH, NCOA7, NDC80, NDFIP2, NDRG1, NECTIN3, NEFL, NEIL3, NEMP1, NES, NFASC, NFKBIA, NHERF2, NINL, NKX3-1, NKX3-2, NLGN1, NLRC5, NLRP12, NNT, NOD1, NOSTRIN, NPFF, NPPC, NPTX2, NR2F1, NR3C2, NR4A1, NRG3, NRM, NTF3, NTS, NUAK2, NUDT9, NUF2, NUSAP1, NWD1, NXF2, NXF2B, OAS3, OAT, OAZ3, OBSCN, ODAD2, ODAM, ODC1, OIP5, OPN3, OR2B6, OR51E1, OR5B2, ORC6, ORM1, ORM2, OSR2, OTUD7A, OTULINL, OXTR, P2RX7, PACS1, PAK1, PAK1IP1, PALM2AKAP2, PANK1, PAQR6, PARD3B, PARM1, PARP6, PARPBP, PAX1, PBK, PBX1, PBX4, PCDH1, PCDH11X, PCDH11Y, PCED1B, PCNA, PCTP, PDE3A, PDE3B, PDE4B, PDGFRL, PDZD7, PDZRN3, PEAK1, PEAR1, PELI2, PER2, PERM1, PEX10, PGAP4, PGC, PGM3, PHGR1, PHLDA1, PHLDB2, PIAS1, PICALM, PIERCE2, PIF1, PIK3R5, PIM1, PIMREG, PITPNC1, PITPNM3, PKIB, PKMYT1, PKP4, PLA2G2A, PLA2G5, PLAC1, PLAC8, PLAGL1, PLCE1, PLCH1, PLCL2, PLD1, PLEKHG2, PLEKHG4B, PLEKHS1, PLK1, PLK4, PLPP1, PLPP4, PLSCR1, PLXDC2, PMAIP1, PMEPA1, PNLIP, PNLIPRP3, PODXL, POGLUT2, POLA2, POLD4, POLQ, POU2AF3, POU5F1, POU5F1B, PPARG, PPFIBP1, PPFIBP2, PPIC, PPM1H, PPM1K, PPP1CB, PPP1R14C, PPT2, PRAG1, PRC1, PRELID2, PRIM1, PRIMA1, PRKCA, PRKCH, PRR16, PRR4, PRSS23, PSAT1, PSMB9, PSMC3IP, PSRC1, PTGER4, PTN, PTPN21, PTPRM, PTPRN2, PTPRR, PWWP3B, QRFP, QSER1, RAB3B, RAB4A, RAB4B, RABEP2, RACGAP1, RAD51, RAD51AP1, RAD51B, RAD54L, RAMACL, RASAL2, RASD1, RASGEF1A, RASGRP1, RASL11B, RASSF2, RASSF3, RASSF8, RBL1, RBM24, RBM47, RBPMS2, RCBTB2, RECQL4, REEP1, RELL1, RELN, RELT, REP15, RETREG1, RFC3, RFC5, RFPL2, RFTN1, RFX3, RGS12, RGS17, RHEBL1, RHOBTB2, RHOU, RIMS1, RIMS4, RIN2, RIT1, RLN1, RMI2, RNASEH2A, RNF144A, RNF148, RNF150, RNF217, RNF223, RNF43, RNLS, ROPN1B, RPGRIP1, RPP25, RPRML, RRM2, RTKN2, RTTN, RUMY1, RUMY2, RUMY3, RUMY4, RUNX1, RUNX2, S100A4, S100P, S1PR3, SACK1D, SALL4, SANBR, SAPCD1, SASH1, SASS6, SAT1, SCAI, SCAP, SCARF1, SCLT1, SCN8A, SCNN1G, SDC1, SDC2, SDC4, SDK1, SEC14L2, SEC24D, SELENOP, SEMA6D, SERPINB8, SERPINF2, SERPINI1, SGK1, SGO1, SH2D3A, SH3BP5, SH3GL2, SH3RF2, SHCBP1, SI, SKA1, SKA3, SKP2, SLC10A7, SLC15A2, SLC16A10, SLC16A6, SLC16A7, SLC18B1, SLC1A1, SLC1A3, SLC22A1, SLC22A10, SLC22A15, SLC25A19, SLC26A3, SLC27A2, SLC29A1, SLC2A10, SLC2A14, SLC2A3, SLC30A3, SLC35F2, SLC38A4, SLC39A10, SLC41A1, SLC44A1, SLC45A3, SLC5A1, SLC60A1, SLC6A3, SLC7A11, SLC7A2, SLC7A5, SLC7A8, SLC9A5, SLCO5A1, SLFN5, SLITRK3, SLITRK6, SMC4, SMC6, SMIM14, SMIM3, SMIM41, SMOC2, SMS, SNAI2, SNAP23, SNAPC2, SNX25, SNX7, SOBP, SOCS2, SOHLH2, SORBS2, SORD, SORL1, SOWAHD, SOX9, SP9, SPAG5, SPATA18, SPATA2, SPATC1L, SPC24, SPDEF, SPDL1, SPMIP1, SPOCK1, SPRY2, SPRY3, SPTB, SPTBN1, SPTLC3, SRCIN1, SRGAP3, SRPX, SRSF12, SSBP2, ST3GAL4, ST6GAL1, ST6GALNAC1, ST7, ST8SIA4, STC1, STC2, STEAP4, STIL, STK17B, STK32A, STK39, STON2, STOX1, STRIP2, STXBP5L, STXBP6, SULT2B1, SUSD4, SVIL, SWT1, SYCE2, SYN2, SYNJ1, SYNPO, SYTL2, TACC3, TAF13, TAFA4, TAOK3, TBC1D1, TBC1D4, TBX15, TCAF2, TCAP, TCF19, TCF4, TCF7, TCOF1, TEDC2, TERT, TET1, TFPT, TGFBR2, TGM2, TGM3, THSD7A, TICRR, TIPARP, TK1, TLCD3B, TLE1, TLL1, TLN2, TLR3, TM4SF1, TMCC3, TMEFF1, TMEM100, TMEM117, TMEM121B, TMEM140, TMEM150C, TMEM158, TMEM163, TMEM164, TMEM198, TMEM229B, TMEM38B, TMEM45B, TMEM79, TMEM87B, TMEM92, TMOD1, TMPRSS11E, TMPRSS2, TMPRSS4, TMTC3, TNFAIP2, TNFAIP3, TNFAIP8, TNFRSF10B, TNFRSF13C, TNFSF15, TNFSF4, TNIK, TNS1, TNS4, TONSL, TOP2A, TOX3, TPD52, TPX2, TRADD, TRAF5, TRAIP, TRIM3, TRIM48, TRIM49D1, TRIM49D2, TRIP13, TRNP1, TROAP, TRPM4, TRPM8, TSC22D1, TSKU, TSPAN10, TSPAN5, TSPAN7, TSPAN8, TSPOAP1, TSPYL2, TTC39A, TTK, TTN, TTR, TUB, TUBA3D, TUBA3E, TUBB8, TUT7, TWIST1, TXK, TYMS, UACA, UAP1, UBE2C, UBE2G1, UBE2J1, UBE2T, UGT2B10, UGT2B11, UGT2B15, UGT2B17, UGT2B28, UGT8, ULBP1, UNC5B, USP10, VEPH1, VIPR2, VLDLR, VMAC, VSIG10, VSIG10L, VWA2, WASHC3, WDHD1, WDR62, WDR76, WDR91, WHRN, WIPI1, WLS, WNT2B, WNT3, WSCD1, WWC1, WWC3, WWTR1, XRCC2, YIPF1, YPEL1, ZG16B, ZGRF1, ZIC2, ZMAT1, ZNF18, ZNF257, ZNF350, ZNF367, ZNF385B, ZNF560, ZNF620, ZNF66, ZNF704, ZNF711, ZNF718, ZNF724, ZNF843, ZSWIM5, ZWINT, ZYG11A
Column: 13014_2024_2480_MOESM1_ESM.xlsx-DEG-Figure_5C

Paper: PMC11218163 (part 1 of 2)
